Paper: PMC5553782
Gene lists read by software from the paper's tables and supplementary files (Rummagene). Names were converted to human gene symbols, whatever the organism studied; row order is not kept.

Column: 12864_2017_4011_MOESM15_ESM.xlsx-Table_S7-Unnamed_3
Caption: all datasets identify IL-1β as one of the top two upstream regulators (Additional file **15**)  Top 10 results from Ingenuity Pathway Analysis -- Upstream Regulators. IPA results from the upstream regulators pathway analysis for each combination of platform and aligner. Table lists the identities of the upstream regulators, predicted activation state, p-value for DEG overlap with regulator targets, list of DEGs for each upstream regulator. (XLSX 19 kb)
Genes (14): AHR, IFNG, IKBKB, IL17A, IL1B, IL6, MYD88, NOS2, RORA, RORC, STAT1, STAT3, TNF, TNFRSF1A
